Paper: PMC8551216
Gene lists read by software from the paper's tables and supplementary files (Rummagene). Names were converted to human gene symbols, whatever the organism studied; row order is not kept.

Column: 41467_2021_26383_MOESM14_ESM.xlsx-4J_K-gene
Genes (8): DMD, GAPDH, H1-2, HNRNPA2B1, MYOM1, POLR2A, TTN, VCL
